Paper: PMC9291151
Source: Rummagene, which extracts columns of genes from supplementary tables. Genes are given as human symbols even where the study used another organism, and not in the table's order.

Column: IEAM-18-407-s001.xlsx-CBM-Paper_ID_for_Coneptual_model
Caption: ICBM conceptual model is presented with numbers associated with a supplemental literature table (Table **S1**)  Supporting information  Click here for additional data file
Genes (14): TBL1XR1, NUCLEOLIN, SUPT20H, C9, C2, C7, C12orf57, C4A, PLAC8, C6, C3, BBS9, POLR3H, C5
